Paper: PMC13099984
Source: Rummagene, which extracts columns of genes from supplementary tables. Genes are given as human symbols even where the study used another organism, and not in the table's order.

Column: 41467_2026_68680_MOESM7_ESM.xlsx-Suppl_Fig_3f-Unnamed_0
Genes (19): AASDH, ACTN4, ADGRG1, ARAP1, CDC37L1, CDK4, CPLANE1, CSNK1A1, DHX40, DNAH11, FAM178B, GAS7, GLI3, IFI30, PKDREJ, RPS26, SPOP, SRSF1, TMX1
